Paper: PMC11444880
Gene lists read by software from the paper's tables and supplementary files (Rummagene). Names were converted to human gene symbols, whatever the organism studied; row order is not kept.

Column: 12015_2024_Article_10750.nxml-Table_1-Flow_Antibody
Genes (5): CD163, CD4, CD68, CD8A, PTPRC
